Gene lists read by software from the paper's tables and supplementary files (Rummagene). Names were converted to human gene symbols, whatever the organism studied; row order is not kept.

Genes (696): GEMIN5, TMED9, USP24, MYL6, GNPAT, PSME1, HNRNPF, CAPN1, FBXO22, LSM14A, UCK2, OGFR, ACTA1, GNB1L, RPS28, PHGDH, KRT78, TARDBP, MPO, RCC1, LMAN2, IRS4, SLC3A2, CAMK2D, ALDH18A1, SUGT1, PRMT3, DNAJA2, KPNA1, LYZ, CAPZA1, GLDC, ATXN10, SNX1, GSTM3, SERPINB1, TMED10, SLC25A3, IPO5, DDX5, RACK1, XRCC6, ALYREF, LRFN4, GLRX5, GLOD4, ATG7, ILKAP, PFAS, C1QBP, TAGLN2, CHEK1, ATP6V0A1, MPP1, TUBB6, CHCHD2, RUFY1, HSPA4, CALD1, CCT4, METAP1D, TBC1D22A, SPC25, RPN1, PABPC1, PSME2, PPA2, DHX9, HAT1, POF1B, CDSN, PSMA4, ESYT2, RECQL, CARS1, HMOX2, YBX1, ACTR2, RAN, HAL, DDX17, EEF2, DSC3, OTUB1, GCLM, S100A7, ATP1A1, WASF1, MVB12A, CNN3, RARS1, ATP5F1A, PRDX3, IPO4, CAD, PEF1, PRPF38B, FABP5, PPM1G, CPSF3, SMR3B, PDCD6, SEC24C, RPL30, TRIP13, TSG101, HSPA6, SRP72, IRAK1, AMY2B, MSH2, CIP2A, EEF1G, FARSA, PARK7, LAMTOR1, HSPA8, DPYSL5, AARS2, SMC4, LGALS7, RNF20, HERC1, TCAF1, LRRC40, ARPC3, NONO, GTF3C3, PML, NHLRC2, HCCS, PPP4C, IARS1, HSPH1, CYFIP1, DOCK7, PARP1, SF3B3, HSD17B10, DHX15, CALML5, HNRNPH1, THUMPD3, DNPEP, ZC3HAV1L, XPA, HSDL1, CHMP1A, WDR73, PARS2, ENO1, RIPK1, PPIA, KIF2C, RPS16, UBA52, ABCF1, HNRNPA2B1, STRAP, MAD2L1, PRDX6, CLCC1, KCTD17, NT5DC2, TPM3, CARM1, RPL12, CASP14, NUP155, ADRM1, BLMH, UBE2O, SNX6, BSG, MTOR, RANGAP1, GCN1, S100A9, MYLK, PFN2, PRMT5, CST6, CCT8, PSMD9, H2BC13, KPNA2, PGK1, NASP, CAND1, SLC25A6, HPRT1, SNRPD2, EIF2S1, CSTB, MCMBP, RTF2, LBR, CSK, YWHAH, CCT7, PITHD1, TGM1, PRDX1, PPP1CA, NPM3, BPNT1, DEPDC1, CFL1, TRAF2, GLUD1, GRB2, TGM3, MARCKS, MYH9, CSTA, ABI1, ABI2, GSN, NEK9, LDHA, ACTN4, AURKA, H2AC14, DNAJC2, KHNYN, HSDL2, EIF3D, ATP6V1B2, TTK, STARD7, PSMA7, RUVBL2, H3C15, ERLIN2, BAG3, PGLS, LANCL1, HSPBP1, FHDC1, RBBP4, SBSN, SPP2, RCC2, COX17, PTPN1, SRP68, LANCL2, SERPINB6, FN3KRP, SEC23B, PKP1, NUB1, FAR1, ATG4B, SSX5, GJA1, RRM2, GLUL, UBA1, KRT1, DNAJA1, KIF5B, USP5, IQGAP1, HMMR, ARPC2, CDK1, NPM1, RPS20, CKAP4, ERP44, RAB18, FLYWCH2, TNPO1, CCT2, PCBP1, ISOC2, THOP1, ANLN, SPDL1, SOAT1, UBA6, GTF2I, HACD3, PPIL2, LSM12, MAGED2, MAT2B, CAT, GSR, LRRC47, METTL2B, SESTD1, DSC1, EIF4EBP1, LSM14B, PPP1CB, PKM, PSME3, RUVBL1, PANK4, CSE1L, BOLA2, GSPT1, TMPO, TRIM25, GTF3C5, IGF2BP1, HNRNPM, KPLCE, HNRNPU, DSG1, PTPN11, LRRFIP1, ARL1, YTHDF2, AGAP3, OGT, ATP6V1E1, CSNK2A3, TUBB4B, DARS1, ATP5F1C, SPTAN1, HSPB1, HADHA, DCTPP1, SMC2, STOML2, SLC45A4, CDK2, EEF1D, EIF4E, SMAP1, RPP30, CYFIP2, STATH, SERPINB3, U2AF1, HSPA5, MCM7, YWHAG, ERO1A, CCT5, ACBD3, PGAM5, DPYSL2, RRM1, EPPK1, INPP4A, SHTN1, NUDT16L1, ATXN2L, RAE1, PLS3, RPL11, CLTC, IL1RN, ATP6V1A, WASF2, SH3GL1, NCKAP1, ROCK1, AIFM1, CAPZB, SFN, EZR, SKP1, KRT17, CACYBP, CHEK2, TARBP1, NUP153, HTATSF1, SEC23IP, ATAD3A, CD2AP, VDAC2, PELO, YWHAE, RPL31, ADSS2, RIF1, PITRM1, HSP90AA1, TXNDC5, PDCD2L, OPA1, KIF2A, BLZF1, HSPA9, RANBP1, PTBP1, PIP4P1, PPP2CA, GAPDH, ALDH7A1, SPC24, DDX59, FARSB, VPS18, NUDC, MYCBP2, GSDMA, RPSA, KRT80, PFDN2, JCHAIN, KHSRP, GGCT, GART, SARS2, HSPA14, TIPRL, MIF, JUP, ACTR3, CHST14, TBL1XR1, IPO7, GIGYF2, IAH1, MCCC2, VWC2, DMBT1, NME1, EIF3B, GPD2, SRSF3, ACTB, SLC25A5, NEDD1, DBN1, CSRP2, ANXA1, BAG2, LAMTOR4, IPO9, MAP4, PALLD, TXN, HDGF, HDAC6, CUL5, ELP1, AHNAK, CRKL, RPL22, LUC7L2, VPS28, ECM1, EEF1B2, TUBB2A, CNOT12, PPP2R1A, CCT3, TMED4, NTPCR, TXLNG, HSP90AB1, PCBP2, AFDN, MAPRE1, UBE3A, SERPINB12, TMEM109, GOLGB1, SSX2IP, KPRP, RBBP7, MDN1, TSN, HCFC1, PCMT1, EMC2, FASN, DENR, PPIL1, DSP, THOC3, XPOT, APOD, ALDOA, RPS4X, ACLY, TRIM28, ATP6V0A2, PHB1, RCN2, DNAJC10, CLPB, HDAC1, DUT, CTPS1, DFFA, PRDX2, KRT14, TRAP1, LRPPRC, PDCD6IP, HMGCL, KRT10, PDCD2, SEC16A, RBM39, KIF4A, EPRS1, FLOT2, EEF1A1, GOLGA2, LUC7L3, ARG1, PDIA6, EIF4A1, USP7, EMD, U2AF2, PRKDC, PRMT1, XRN2, RNF40, CTSD, SAMHD1, MOCS2, DNAJC7, TDP2, CAPZA2, YWHAQ, PRKAG1, LMNA, IKBKG, MYADM, PDE12, PAICS, AZGP1, ZC3HC1, TUBB, SEC61A1, SSR4, ACACA, MAT2A, DCD, KCTD6, CTPS2, PSMA3, ZYX, RAB6B, XPO1, KRT33A, SEC23A, PAPSS1, MTREX, PHB2, BUB3, S100A8, NAE1, IBA57, NCCRP1, TXLNA, SNX2, KRT6B, ISOC1, EIF2S3, SDHA, PLCG1, ACTG1, MCM3, TMLHE, SEC24B, EIF4G1, DDX1, NAP1L1, CHD4, VPS37C, G6PD, SERPINH1, ANXA2, PTER, RFC3, CTNND1, IMPDH2, TCP1, SNRPA1, USP9X, PRR14L, FLII, NSUN2, NAP1L4, PUF60, GFPT1, ARPC4, ATP6V0D1, HSD17B12, FHL3, SEC22B, CLASP1, IDE, KRT9, SHC1, VCP, VPS35, YWHAZ, TUBA1C, CNOT1, LTF, GMDS, DYNC1H1, DSN1, AIP, SEC24A, MTAP, ATP5F1B, RPS2, CBS, ZW10, MCM5, EDC4, HNRNPK, HSPD1, MYH14, PUM1, MTHFD1L, MTHFD1, CKAP5, TUFM, PFKP, CPOX, RWDD2B, SRPRB, SFPQ, ZNF207, KIF13B, SEC22A, PPA1, GPHN, DDB1, CCT6A, PSMA5, FLNB, PBK, SERBP1, EXOSC4, AHCY, GCLC, RELA, PRRC2A, TRIM33, PRDX4, STAT3, PPL, PGM3, ELOB, NACA, NSDHL, HUWE1, TDRD6, HSPA4L, CBR1, TUBA1B, HSPA1B, RRM2B, SCFD1, GMPS, HDHD3, TXNL1, PICALM, PIGR, YWHAB, ZNF703, MAPK1, SNW1, RPS14, SIAH1, STX6, CTTN, NOSIP, TARS2, DDX3X, DNAJC9, S100A14, VIM, H4C1, KPNB1, PPP5C, KIF1A, METTL2A, TFCP2, PLPBP, TBC1D15, DHX36, RNPEP, PPP2R2A, RAB14, YRDC, CANX, FLNA
Column: EMS193424-supplement-Supplementary_Data_1.xlsx-Sheet1-Unnamed_0; EMS193424-supplement-Supplementary_Data_1.xlsx-Sheet1-gene

Genes (15): BLZF1, GOLGA2, TMED9, CHST14, FHDC1, RAB14, GOLGA3, PICALM, GOLGB1, SCFD1, LMAN2, SEC22B, TMED10, GRB2, ACBD3
Column: EMS193424-supplement-Supplementary_Data_2.xlsx-Sheet1-Gene_Name

Genes (30): ANXA2, ANXA1, RAB14, STX6, GOLGA2, BLZF1, TMED9, GRB2, SCFD1, CLASP1, FHDC1, MTOR, SNX1, TMED10, LMAN2, CHST14, GOLGB1, ROCK1, RAB6B, SEC16A, PICALM, CLCC1, NSDHL, ARL1, SEC22B, HERC1, ACBD3, PRMT5, KPNA2, MAPRE1
Column: EMS193424-supplement-Supplementary_Data_3.xlsx-Sheet1-Unnamed_0; EMS193424-supplement-Supplementary_Data_3.xlsx-Sheet1-gene

Paper: PMC7615549
